Paper: PMC8208816
Gene lists read by software from the paper's tables and supplementary files (Rummagene). Names were converted to human gene symbols, whatever the organism studied; row order is not kept.

Column: elife-65735-supp3.docx-0-Gene_Location
Caption: database, and found that there were 172 candidate circRNAs (Figure 2—figure supplement 1D and **Supplementary file 3**)  circRNAs with binding sites for miR-21–5 p
Genes (126): ALDH1A2, ALDH3A2, ALMS1, ANKAR, APAF1, ARAP2, ARID1B, ASH1L, ATP13A3, ATRX, BNC2, C2CD3, CADPS2, CAP1, CKAP5, CLIP1, CRIM1, CSE1L, CTNNA1, CUL3, DCLRE1C, DCTD, DCUN1D4, DDX42, DMC1, DNMT3B, DOCK9, ELF2, EPB41L2, ETF1, EXOC1, FAM135A, FAM193B, FBXO7, FERMT2, FNDC3A, GCNT1, GET1, GINM1, GK5, GLIS3, GLT1D1, GTF2F2, JMJD1C, KANSL1L, KLHL8, LARP4, LCOR, LPAR1, LYPLAL1, MANBA, MAPK8, MDN1, MED13L, MESD, METTL15, MGA, MLH3, MRPL30, MTMR1, NCOA1, NEK9, NF1, OBI1, PARP8, PGAP1, POFUT3, PPP1R21, PRDM2, PRKD3, PRR14L, PTPN12, PTPRA, PUM1, QSER1, RAD54L2, RB1CC1, RELCH, RIC8B, RSBN1L, RSF1, RSPRY1, SACS, SCAF8, SETX, SH3PXD2A, SH3RF3, SLAIN1, SLC25A15, SLC25A43, SP140L, SPG11, SPPL2A, STAMBPL1, STK3, STXBP5, STXBP6, TAF12, TASOR2, TBC1D4, TBL1XR1, TEX2, TKT, TMEM67, TMLHE, TMTC1, TRIM37, TRPS1, UBR3, UGGT1, VEGFC, VPS35, VPS54, WAPL, WARS1, WDFY3, WDPCP, WDR7, WIPI1, ZEB1, ZFAT, ZMYM2, ZNF512, ZNF532, ZNF562, ZWILCH
